Gene lists read by software from the paper's tables and supplementary files (Rummagene). Names were converted to human gene symbols, whatever the organism studied; row order is not kept.

Genes (9): AFF1, FLII, KNTC1, MAL, PRPF6, RUSF1, S100A6, SAG, VIL1
Column: 12862_2022_Article_2058.nxml--Label; 12862_2022_Article_2058.nxml--Sites
Caption: We collected a total of 1138 questing nymphs and **2**  Questing tick abundance and Borrelia burgdorferi s.l. prevalence by sampling session and siteAdults/h1UNTMALRODSAGPASTRIBONCASSEEFLITOMRUSPRAFELVIL

Paper: PMC9414408
